Paper: PMC4405282
Gene lists read by software from the paper's tables and supplementary files (Rummagene). Names were converted to human gene symbols, whatever the organism studied; row order is not kept.

Column: supp_mdv127_mdv127supp_file1.xlsx-G2_G4_As_coding_freq-hgnc_symbol
Caption: Supplementary Data
Genes (29): AP3D1, ATP10D, ATRX, AVIL, B4GALNT4, BRD4, BTN1A1, CELF6, DNAH1, EPHX2, FAM50A, IDH1, LAMA1, LRP8, MAGEC3, NUF2, PITPNM2, PYGL, RP1, RPSA, RYR3, SHANK1, SLC4A1, SLFN5, SPEF2, TP53, TRAF7, UNC80, ZNF865
